Paper: PMC12267949
Gene lists read by software from the paper's tables and supplementary files (Rummagene). Names were converted to human gene symbols, whatever the organism studied; row order is not kept.

Column: sj-xlsx-1-alr-10.1177_25424823251356300.xlsx-TableS1-modulegene-ENSEMBL
Genes (1546): A1BG, AAAS, AADAT, AARS2, ABCB8, ABCC10, ABCC3, ABCC6, ABCF3, ABHD17A, ABO, ACAA1, ACAD10, ACAD8, ACAD9, ACAP3, ACOT11, ACOT8, ACOXL, ACP2, ACSF3, ACTB, ACTG1, ACTG2, ACTR1B, ACTR5, ADAM32, ADAMTS13, ADAMTSL3, ADAMTSL5, ADAP1, ADCK5, ADCY5, ADD1, ADGB, ADH4, AFDN, AGAP1, AGAP4, AGAP5, AGAP6, AGAP9, AGER, AIFM2, AIRE, AKAP1, AKAP17A, AKAP8L, AKR1A1, AKR1C2, AKR7L, AKT1S1, AKT2, ALDH16A1, ALG12, ALG13, ALG14, ALG1L2, ALKBH6, ALMS1, ALOX12, AMBRA1, AMER1, AMZ1, ANAPC2, ANKHD1, ANKLE1, ANKLE2, ANKMY1, ANKRD13B, ANKRD23, ANKRD31, ANKRD36B, ANKRD65, ANKS3, ANKS4B, ANKS6, ANKZF1, ANO8, AP5Z1, APBA3, APBB3, APC2, APEH, AQP7, ARAP1, ARAP3, ARFGAP1, ARFGAP2, ARFIP2, ARFRP1, ARHGAP15, ARHGAP28, ARHGAP33, ARHGEF1, ARHGEF18, ARHGEF4, ARRB2, ARRDC1, ARSG, ART3, ARVCF, ASB18, ASB6, ASCC2, ASGR1, ASIC3, ASIC4, ASL, ASPSCR1, ASTN2, ATAD3B, ATAD5, ATF6B, ATG14, ATG16L2, ATG2A, ATG4B, ATN1, ATP13A1, ATP8B2, ATP9B, ATXN2L, ATXN7L2, AUP1, AUTS2, AXIN1, AZIN2, B3GAT1, B3GAT3, B4GALNT2, B4GALT3, B4GALT7, B9D1, BAD, BAHCC1, BAIAP2L2, BAK1, BAX, BAZ2A, BBS1, BCAR1, BCAS3, BCAT2, BCL7C, BCL9L, BCO2, BCORL1, BIN3, BIVM-ERCC5, BLOC1S6, BRD2, BRF1, BRICD5, BRME1, BSDC1, BTBD18, BTBD19, BUD23, C10orf53, C10orf67, C15orf40, C16orf54, C16orf95, C19orf25, C19orf44, C19orf47, C1orf226, C20orf203, C2CD3, C4BPB, C6orf132, CA5A, CABIN1, CACFD1, CAD, CAPN10, CARMIL3, CARS2, CASP8, CATSPER2, CATSPERB, CBFA2T2, CBY1, CC2D1A, CCDC120, CCDC122, CCDC125, CCDC134, CCDC144A, CCDC159, CCDC169, CCDC171, CCDC180, CCDC183, CCDC191, CCDC22, CCDC30, CCDC32, CCDC61, CCDC78, CCDC88B, CCDC93, CCHCR1, CCL28, CCN5, CCNL2, CCPG1, CCR4, CCT6B, CD2BP2, CD3G, CD6, CDAN1, CDC20B, CDC23, CDC25B, CDCA3, CDHR3, CDHR5, CDK10, CDK12, CDK5RAP1, CDK5RAP3, CDK9, CDRT4, CEACAM1, CEACAM19, CENATAC, CENPC, CENPE, CENPM, CENPT, CEP164, CEP295, CEP295NL, CEP72, CEP95, CERS4, CES2, CES4A, CFAP251, CFAP410, CFAP54, CFAP69, CFAP91, CFL1, CFP, CHFR, CHID1, CHKB, CHLSN, CHST12, CHTF18, CIAO3, CIC, CIRBP, CLASRP, CLCC1, CLCN2, CLCN7, CLDN15, CLEC16A, CLK3, CLN3, CLN5, CLPP, CMTR1, CNNM4, CNPY2, CNPY4, CNTROB, COBL, COG7, COL20A1, COL27A1, COL7A1, COMMD4, COMMD5, COPS7B, COQ4, COQ5, COQ6, COQ8A, CORIN, CPNE1, CPSF1, CPSF4, CPSF7, CRACR2A, CRAMP1, CREBZF, CRELD2, CRLF3, CROCC, CSMD2, CSNK1D, CSNK1E, CSNK2B, CTBP1, CTC1, CTCFL, CTNNBIP1, CTNND2, CTNS, CTSC, CTSF, CYB5D2, CYB5R4, CYP1A2, CYP2A7, CYP2C9, CYP3A5, CYP46A1, CYP4F3, CYP4F8, CYSLTR1, DACT3, DAXX, DAZAP1, DBF4B, DBNL, DBP, DCAF16, DCAKD, DDI2, DDT, DDX19A, DDX49, DEGS2, DENND2A, DEPDC5, DFFB, DGAT1, DGCR8, DGKD, DHDDS, DHODH, DHRS1, DHRS12, DHX37, DHX8, DIDO1, DIP2A, DIS3L2, DLG5, DMKN, DMPK, DMWD, DNAH1, DNAH3, DNAJA3, DNAJC17, DNAJC30, DNASE1, DNMT3A, DOT1L, DPF2, DPH1, DPH7, DPP7, DRC3, DTX2, DUOX1, DUS1L, DUS2, DUS3L, DUSP28, DVL1, DVL2, DVL3, DXO, E2F1, E2F4, E4F1, EARS2, EBF3, EDC4, EEF1D, EEPD1, EFCAB3, EFHC1, EGLN2, EHMT1, EHMT2, EI24, EIF1AD, EIF2B1, EIF2B4, EIF2D, EIF3K, EIF4A3, ELAC2, ELF3, ELL, ELOC, EMD, EME2, ENDOV, ENKD1, ENTPD5, EOLA2, EP400, EPHB2, EPPIN, ERVH48-1, ERVK3-1, ERVW-1, ESCO2, ESR2, ESRP2, ETFB, EXD3, EXOC7, EXOSC1, EXOSC10, EXOSC4, EXOSC7, EYS, EZH1, F2RL3, F5, FAAH, FAAP20, FAAP24, FABP2, FAHD2A, FAHD2B, FAM111B, FAM156A, FAM161A, FAM171A1, FAM186B, FAM193A, FAM193B, FAM227A, FAM228A, FAM228B, FAM241A, FAM3A, FAM86B1, FAM90A1, FAM90A11, FAM90A24, FAM9C, FANCD2, FANCG, FBF1, FBN1, FBRSL1, FBXL12, FBXO15, FBXO22, FBXO46, FBXW12, FBXW5, FBXW8, FCHSD1, FCRL5, FDXR, FEM1A, FER1L5, FFAR2, FGF17, FGF22, FHIP2B, FHOD1, FKBP15, FKRP, FLII, FLYWCH1, FN3KRP, FNBP4, FOXM1, FOXO3B, FOXRED1, FPGS, FRK, FRMPD3, FSD2, FSIP2, FTO, FTSJ1, FUBP3, FUS, FUT1, FUT2, FZR1, GAA, GAK, GALNS, GALNT12, GALT, GARNL3, GATAD2B, GATD1, GCNT3, GCSAML, GDPD5, GEMIN2, GFUS, GGA1, GGCX, GGT1, GHDC, GINS1, GINS3, GINS4, GIPC1, GK3, GLB1L, GLI4, GLMP, GNA11, GNL3L, GOLGA1, GOLGA8K, GOLGA8N, GOLGA8R, GON4L, GOSR1, GP1BA, GPANK1, GPATCH8, GPC2, GPR157, GPR173, GPS1, GPSM1, GPT, GREP1, GRK4, GRK6, GRM6, GSTK1, GSTO2, GSTZ1, GTF2H4, GTF2IRD1, GTF3C2, GTF3C5, GTPBP2, GTPBP3, GTPBP6, GTSE1, GUSB, H2AC21, H2BC15, H2BC26, H2BC4, H2BC8, HACD4, HARS2, HAUS5, HAUS7, HCAR1, HDAC10, HDAC6, HEATR4, HECTD3, HEMGN, HEMK1, HERC2, HEXA, HEXD, HEXIM2, HGH1, HGS, HGSNAT, HIC2, HINFP, HJURP, HM13, HMGCL, HMGXB3, HNRNPL, HOOK2, HPS4, HS1BP3, HSD17B13, HSD17B2, HSF4, HTN1, HTN3, HTRA4, HUS1, HYDIN, HYI, IAH1, IBA57, IDUA, IER2, IFFO1, IFFO2, IFT122, IFT172, IFT20, IFT27, IFT81, IGSF8, IL12RB1, IL3RA, INAFM1, INAVA, ING5, INO80, INO80B, INO80C, INO80E, INPP5E, INTS1, INTS11, INTS3, INTU, IQCF3, IQCM, IRAK1BP1, IRF3, ISG20L2, ITFG2, ITGA11, ITGAE, ITPRID1, IYD, JADE2, JAK2, JAKMIP3, JARID2, JMJD7-PLA2G4B, JRK, JUND, KANTR, KARS1, KAT2A, KAT7, KATNIP, KCNJ14, KCNJ15, KCNJ5, KCNK6, KCNMB1, KDM2B, KDM4A, KDM4B, KDM5C, KDM6B, KHDC4, KHSRP, KIAA0319L, KIAA1328, KIAA1614, KIF14, KIF22, KIF23, KIFC3, KLC4, KLHDC4, KLHL17, KLHL33, KLK2, KLRD1, KMT2A, KMT2B, KMT5C, KPNA5, KRABD3, KRT26, KSR1, KXD1, KY, KYAT1, KYNU, L1TD1, L3MBTL1, LAMTOR4, LAS1L, LAT, LCLAT1, LCN15, LECT2, LEMD2, LENG8, LHFPL5, LIMD1, LIPH, LMBR1L, LMF1, LMNB2, LOC124903372, LPCAT3, LRCH4, LRP2BP, LRRC14, LRRC41, LRRC74B, LRRC75B, LRSAM1, LRTM1, LRWD1, LTBP3, LTO1, LUC7L, LURAP1, LY6G5B, LYG1, LYPLA2, LZTR1, MAB21L3, MACC1, MACF1, MACROD1, MAEA, MAGOHB, MAMSTR, MAN1B1, MAN2C1, MAP2K5, MAP3K12, MAPK12, MAPK7, MAPK8IP1, MAPKBP1, MARK2, MARK3, MARVELD3, MATCAP1, MAU2, MAZ, MBD1, MBD5, MC1R, MC2R, MCF2L, MCM3AP, MCM8, MCOLN2, MCRS1, MED14, MED15, MED16, MED18, MED25, MED26, MED29, METTL21A, METTL22, METTL3, METTL6, MFSD12, MGAT4B, MGMT, MGRN1, MICAL1, MICAL3, MIDEAS, MIEF2, MIER2, MIF, MIGA2, MINAR2, MIPOL1, MKS1, MLH3, MLLT6, MLST8, MLXIP, MLYCD, MMP24OS, MMS19, MOB2, MORC2, MORC4, MORN1, MPPE1, MPV17L2, MRI1, MRNIP, MROH7, MROH8, MRPL2, MRPL37, MRPL38, MRPL4, MRPL40, MSH5, MSRB2, MSS51, MST1, MSTO1, MTA1, MTFMT, MTG2, MTMR4, MTO1, MTR, MTRFR, MUS81, MUTYH, MVD, MVK, MYBBP1A, MYBPH, MYCBPAP, MYH14, MYH15, MYL5, MYLK3, MYO19, MYO5C, MYO7A, MYT1, MZF1, N4BP2L1, NAA10, NAA40, NAA60, NAGK, NANOG, NARF, NAV2, NAXE, NBPF11, NBPF12, NBPF15, NBPF9, NCAPD3, NCKAP5L, NCLN, NDST2, NDUFA10, NDUFA11, NDUFAF3, NDUFB7, NDUFS7, NEDD4, NEIL1, NELFE, NFATC2IP, NFE2L1, NFIC, NFIX, NFX1, NIBAN3, NINL, NKIRAS2, NKTR, NLRC3, NLRP3, NME7, NMRAL1, NOC4L, NOL6, NOPCHAP1, NOS1, NOXA1, NPAP1, NPIPA1, NPIPA9, NPIPB11, NPIPB4, NPIPB5, NPLOC4, NPR2, NPRL2, NR6A1, NRBP2, NRDE2, NSUN4, NT5C, NUBP1, NUBP2, NUBPL, NUDT1, NUDT18, NUDT22, NUGGC, NUP214, NUP62, NUP85, NUP88, NUP98, NVL, NXF1, NXNL2, ODAD2, ODF2, ODF2L, OGFOD2, OGFOD3, OGFR, OGG1, ONECUT3, OPHN1, ORC6, ORMDL3, OSBPL2, OSBPL5, OSBPL7, OSER1, OSGEP, OVGP1, OXA1L, P2RX4, P2RY11, P3H1, P4HTM, PAAF1, PABIR2, PABIR3, PAGR1, PAK4, PANK4, PARP6, PARPBP, PATE2, PATE4, PAXX, PBLD, PCDHA4, PCDHB1, PCDHB7, PCDHGC4, PCGF3, PCLAF, PCSK7, PCYT2, PDCD11, PDCD6, PDE6A, PDLIM7, PDRG1, PEMT, PER3, PEX16, PFAS, PFKL, PHAF1, PHB2, PHF1, PHF2, PHF8, PHYKPL, PIAS4, PIDD1, PIF1, PIGG, PIGL, PIGP, PIGQ, PIH1D1, PILRB, PINLYP, PIP4P1, PKD1L1, PLA2G15, PLA2G4B, PLA2G4C, PLA2G4D, PLB1, PLCH2, PLEKHH3, PLEKHM1, PLG, PLK1, PLXNA3, PMFBP1, PMM2, PMPCA, PNKP, PNPLA7, POFUT2, POGZ, POLE, POLG, POLL, POLM, POLN, POLR1A, POLR2J2, POLR3C, POLR3E, POLRMT, POMGNT1, POMT1, POR, POTEC, POTEI, POU2AF1, POU5F1, POU5F2, PPIAL4G, PPIH, PPIL2, PPM1N, PPOX, PPP2R3B, PPP6R2, PRDM15, PRDM7, PRELID3A, PRICKLE3, PRKAB1, PRKCSH, PRMT1, PRMT7, PROM2, PROSER3, PRPF40B, PRR3, PRRC2A, PRSS27, PRSS53, PSG1, PSMD3, PSMD9, PSMG4, PSTK, PSTPIP1, PTCD1, PTDSS2, PTGIR, PTK7, PTPN18, PTPN23, PTPRS, PTRH1, PTRHD1, PTS, PUF60, PUM3, PUS1, PWWP3A, PXDN, QPCTL, QSOX2, QTGAL, QTRT1, R3HCC1, R3HDM2, RAB4B, RABEP2, RABGEF1, RABL2A, RABL2B, RAD51D, RAD52, RAD54L2, RAD9A, RAD9B, RADX, RAET1E, RANBP10, RANBP3, RANGRF, RAPGEF6, RASA3, RASEF, RAVER1, RBCK1, RBFA, RBM14-RBM4, RBM17, RBM19, RBM3, RBM4, RBM42, RBM4B, RBM5, RBMX, RBP1, REC8, RECQL4, RFX1, RGL4, RGS11, RGS12, RGS13, RHBDD3, RHOT2, RHPN1, RING1, RIOX1, RNF126, RNF130, RNF166, RNF212, RNF216, RNF25, ROBO3, RPAIN, RPAP1, RPAP2, RPIA, RPS6KA4, RPS6KA5, RPS6KB2, RPS6KL1, RPTOR, RPUSD3, RRAGB, RRP7A, RRP8, RSAD1, RSPRY1, RUBCN, RUFY1, RUFY2, RUSF1, RUVBL1, RYR1, S1PR2, SACK1F, SAMD1, SAMM50, SARM1, SARS2, SAXO4, SBF1, SCAND1, SCART1, SCLY, SCNN1D, SCPEP1, SCUBE2, SCUBE3, SDF4, SDHAF1, SEC13, SEC16A, SEC23IP, SEC31B, SECISBP2, SELENOO, SEPTIN1, SERHL2, SERPINA10, SETD4, SETD5, SF1, SF3A2, SFI1, SFXN2, SGF29, SGSH, SGTA, SH2B1, SH2D3A, SH3GLB2, SHC2, SHCBP1, SHF, SHISAL2A, SIGLEC15, SIGMAR1, SIL1, SIVA1, SKIC2, SLC12A9, SLC14A2, SLC15A1, SLC16A10, SLC24A1, SLC25A21, SLC25A28, SLC25A34, SLC25A45, SLC26A1, SLC27A1, SLC27A5, SLC28A2, SLC29A2, SLC30A2, SLC35E3, SLC37A2, SLC38A10, SLC38A7, SLC39A13, SLC3A1, SLC4A1, SLC4A5, SLC60A2, SLC68A1, SLC7A6, SLC9A4, SLFN12L, SLX4, SMG9, SMIM33, SMIM36, SMPD4, SNAPC4, SND1, SNED1, SNRNP70, SNRPD3, SOX12, SP140, SPACA6, SPATA17, SPDYE16, SPDYE3, SPG7, SPIB, SPICE1, SPIN2A, SPMIP5, SPOUT1, SPP2, SPPL2B, SPRYD4, SPTLC3, SRA1, SRD5A1, SRD5A3, SRGAP2, SRPX2, SRRM2, STAG3, STAP2, STARD3, STARD9, STK11IP, STOML2, STPG1, STRADA, STRIP1, STX10, STX3, STX5, STXBP2, SUGP1, SULT1B1, SYCP1, SYCP2L, SYMPK, SYNPO2L, SZT2, TAB1, TAC4, TACC3, TAF1, TAF10, TAF1C, TAF4, TAF6L, TANGO6, TAOK2, TARS2, TBC1D10B, TBC1D10C, TBC1D17, TBC1D8B, TBC1D9B, TBCCD1, TBCD, TBL3, TBP, TCF7, TCTN1, TCTN2, TELO2, TESK1, TESMIN, TEX14, TEX35, TEX9, TFAP2E, TFAP4, TFIP11, TFPI, THAP3, THBS3, THOC1, THOP1, TIGD1, TIMM10, TIMM44, TIMM50, TIRAP, TKFC, TLE2, TM9SF4, TMC4, TMED3, TMEM145, TMEM175, TMEM18, TMEM182, TMEM201, TMEM208, TMEM212, TMEM213, TMEM234, TMEM259, TMEM44, TMEM45A, TMEM63B, TMEM79, TMEM91, TMPRSS13, TMSB15B, TMSB15C, TMUB1, TNFAIP2, TNFRSF9, TNRC6A, TNRC6C, TOGARAM2, TOM1L2, TOP1MT, TOP3A, TOP3B, TPCN2, TPD52L2, TPH2, TPRKB, TRABD, TRAPPC12, TRAPPC3L, TRAPPC4, TRAPPC9, TRIM16, TRIM26, TRIM28, TRIM3, TRIM35, TRIM41, TRIM45, TRIM66, TRIM7, TRIM72, TRIM73, TRIT1, TRMO, TRMT1, TRMT11, TRMT2A, TRMT44, TRMU, TRNAU1AP, TRPM4, TRPM8, TRPV1, TRRAP, TRUB2, TSC2, TSEN2, TSEN54, TSLIG1, TSLIG3C, TSNARE1, TSPAN19, TTC16, TTC21A, TTC31, TTF2, TTLL3, TUBGCP6, TVP23C, TXN2, TYRO3, TYSND1, TYW1, U2AF1L4, U2SURP, UBALD1, UBAP1L, UBE2G2, UBE2I, UBE2J2, UBR4, UCK1, UCKL1, UCP3, UGT1A1, UGT1A7, UNC45A, UNKL, UQCC1, UQCRHL, UQCRQ, USF1, USF2, USP17L7, USP21, USP28, USP36, USP49, UTP6, UTS2B, UVSSA, VARS2, VGLL3, VPS28, VPS37B, VPS51, VPS52, VRK3, VWCE, WASHC1, WBP2NL, WDPCP, WDR19, WDR55, WDR59, WDR83OS, WDR90, WDR97, WFDC12, WHR1, WNT4, WNT9A, WRAP73, WTIP, WWC2, WWP2, XAB2, XRCC2, XYLT2, YJU2B, ZBTB16, ZBTB25, ZBTB4, ZBTB40, ZBTB48, ZC3H11D, ZC3H12D, ZC3H3, ZC4H2, ZCCHC8, ZDHHC1, ZDHHC11, ZDHHC14, ZDHHC15, ZDHHC16, ZDHHC8, ZFAND2B, ZFHX2, ZFP41, ZFP64, ZKSCAN1, ZKSCAN3, ZMAT1, ZNF101, ZNF112, ZNF133, ZNF142, ZNF169, ZNF18, ZNF19, ZNF211, ZNF213, ZNF223, ZNF235, ZNF236, ZNF251, ZNF26, ZNF263, ZNF267, ZNF274, ZNF276, ZNF282, ZNF316, ZNF318, ZNF324, ZNF324B, ZNF329, ZNF333, ZNF335, ZNF337, ZNF345, ZNF382, ZNF384, ZNF394, ZNF414, ZNF417, ZNF419, ZNF425, ZNF440, ZNF445, ZNF446, ZNF485, ZNF487, ZNF500, ZNF506, ZNF517, ZNF530, ZNF552, ZNF554, ZNF556, ZNF557, ZNF57, ZNF571, ZNF579, ZNF584, ZNF585B, ZNF587B, ZNF589, ZNF596, ZNF598, ZNF624, ZNF646, ZNF649, ZNF66, ZNF662, ZNF668, ZNF671, ZNF692, ZNF696, ZNF7, ZNF721, ZNF74, ZNF75A, ZNF76, ZNF761, ZNF77, ZNF773, ZNF783, ZNF785, ZNF789, ZNF793, ZNF8, ZNF814, ZNF829, ZNF839, ZNF841, ZNF85, ZNF850, ZNF853, ZNF862, ZNF875, ZNF883, ZNF891, ZNF90, ZNG1A, ZNHIT1, ZNHIT3, ZRANB3, ZSCAN1, ZSCAN18, ZSCAN22, ZSCAN23, ZSCAN30, ZSWIM8, ZYX, ZZEF1

Column: sj-xlsx-1-alr-10.1177_25424823251356300.xlsx-TableS1-modulegene-SYMBOL
Genes (1558): A1BG, AAAS, AADAT, AARS2, ABCB8, ABCC10, ABCC3, ABCC6, ABCF3, ABHD17A, ABO, ACAA1, ACAD10, ACAD8, ACAD9, ACAP3, ACOT11, ACOT8, ACOXL, ACP2, ACSF3, ACTB, ACTG1, ACTG2, ACTR1B, ACTR5, ADAM32, ADAMTS13, ADAMTSL3, ADAMTSL5, ADAP1, ADCK5, ADCY5, ADD1, ADGB, ADH4, AFDN, AGAP1, AGAP4, AGAP5, AGAP6, AGAP9, AGER, AIFM2, AIRE, AKAP1, AKAP17A, AKAP8L, AKR1A1, AKR1C2, AKR7L, AKT1S1, AKT2, ALDH16A1, ALG12, ALG13, ALG14, ALG1L2, ALKBH6, ALMS1, ALOX12, AMBRA1, AMER1, AMZ1, ANAPC2, ANKHD1, ANKLE1, ANKLE2, ANKMY1, ANKRD13B, ANKRD23, ANKRD31, ANKRD36B, ANKRD65, ANKS3, ANKS4B, ANKS6, ANKZF1, ANO8, AP5Z1, APBA3, APBB3, APC2, APEH, AQP7, ARAP1, ARAP3, ARFGAP1, ARFGAP2, ARFIP2, ARFRP1, ARHGAP15, ARHGAP28, ARHGAP33, ARHGEF1, ARHGEF18, ARHGEF4, ARRB2, ARRDC1, ARSG, ART3, ARVCF, ASB18, ASB3, ASB6, ASCC2, ASGR1, ASIC3, ASIC4, ASL, ASPRV1, ASPSCR1, ASTN2, ATAD3B, ATAD5, ATF6B, ATG14, ATG16L2, ATG2A, ATG4B, ATN1, ATP13A1, ATP8B2, ATP9B, ATXN2L, ATXN7L2, AUP1, AUTS2, AXIN1, AZIN2, B3GAT1, B3GAT3, B4GALNT2, B4GALT3, B4GALT7, B9D1, BAD, BAHCC1, BAIAP2L2, BAK1, BAX, BAZ2A, BBS1, BCAR1, BCAS3, BCAT2, BCL7C, BCL9L, BCO2, BCORL1, BIN3, BIVM-ERCC5, BLOC1S6, BRD2, BRF1, BRICD5, BRME1, BSDC1, BTBD18, BTBD19, BUD23, C10orf53, C10orf67, C15orf40, C16orf54, C16orf95, C19orf25, C19orf44, C19orf47, C1orf226, C20orf203, C2CD3, C4BPB, C6orf132, CA5A, CABIN1, CACFD1, CAD, CAPN10, CARMIL3, CARS2, CASP8, CATSPER2, CATSPERB, CBFA2T2, CBY1, CC2D1A, CCDC120, CCDC122, CCDC125, CCDC134, CCDC144A, CCDC159, CCDC169, CCDC171, CCDC180, CCDC183, CCDC191, CCDC22, CCDC30, CCDC32, CCDC61, CCDC78, CCDC88B, CCDC93, CCHCR1, CCL28, CCN5, CCNL2, CCPG1, CCR4, CCT6B, CD2BP2, CD3G, CD6, CDAN1, CDC20B, CDC23, CDC25B, CDCA3, CDHR3, CDHR5, CDK10, CDK12, CDK5RAP1, CDK5RAP3, CDK9, CDRT4, CEACAM1, CEACAM19, CENATAC, CENPC, CENPE, CENPM, CENPT, CEP164, CEP295, CEP295NL, CEP72, CEP95, CERS4, CES2, CES4A, CFAP251, CFAP410, CFAP54, CFAP69, CFAP91, CFL1, CFP, CHFR, CHID1, CHKB, CHLSN, CHST12, CHTF18, CIAO3, CIC, CIRBP, CLASRP, CLCC1, CLCN2, CLCN7, CLDN15, CLEC16A, CLK3, CLN3, CLN5, CLPP, CMTR1, CNNM4, CNPY2, CNPY4, CNTROB, COBL, COG7, COL20A1, COL27A1, COL7A1, COMMD4, COMMD5, COPS7B, COQ4, COQ5, COQ6, COQ8A, CORIN, CPNE1, CPSF1, CPSF4, CPSF7, CRACR2A, CRAMP1, CREBZF, CRELD2, CRLF3, CROCC, CSMD2, CSNK1D, CSNK1E, CSNK2B, CTBP1, CTC1, CTCFL, CTNNBIP1, CTNND2, CTNS, CTSC, CTSF, CYB5D2, CYB5R4, CYP1A2, CYP2A7, CYP2B6, CYP2C9, CYP3A5, CYP46A1, CYP4F3, CYP4F8, CYSLTR1, DACT3, DAXX, DAZAP1, DBF4B, DBNL, DBP, DCAF16, DCAKD, DDI2, DDT, DDTL, DDX19A, DDX49, DEGS2, DENND2A, DEPDC5, DFFB, DGAT1, DGCR8, DGKD, DHDDS, DHODH, DHRS1, DHRS12, DHX37, DHX8, DIDO1, DIP2A, DIS3L2, DLG5, DMKN, DMPK, DMWD, DNAH1, DNAH3, DNAJA3, DNAJC17, DNAJC30, DNASE1, DNMT3A, DOT1L, DPF2, DPH1, DPH7, DPP7, DRC3, DTX2, DUOX1, DUS1L, DUS2, DUS3L, DUSP28, DVL1, DVL2, DVL3, DXO, E2F1, E2F4, E4F1, EARS2, EBF3, EDC4, EEF1D, EEPD1, EFCAB3, EFHC1, EGLN2, EHMT1, EHMT2, EI24, EIF1AD, EIF2B1, EIF2B4, EIF2D, EIF3K, EIF4A3, ELAC2, ELF3, ELL, ELOC, EMD, EME2, ENDOV, ENKD1, ENTPD5, EOLA2, EP400, EPHB2, EPPIN, ERVH48-1, ERVK3-1, ERVW-1, ESCO2, ESR2, ESRP2, ETFB, EXD3, EXOC7, EXOSC1, EXOSC10, EXOSC4, EXOSC7, EYS, EZH1, F2RL3, F5, FAAH, FAAP20, FAAP24, FABP2, FAHD2A, FAHD2B, FAM111B, FAM156A, FAM161A, FAM171A1, FAM186B, FAM193A, FAM193B, FAM227A, FAM228A, FAM228B, FAM241A, FAM3A, FAM86B1, FAM90A1, FAM90A11, FAM90A24, FAM9C, FANCD2, FANCG, FBF1, FBN1, FBRSL1, FBXL12, FBXO15, FBXO22, FBXO46, FBXW12, FBXW5, FBXW8, FCHSD1, FCRL5, FDXR, FEM1A, FER1L5, FFAR2, FGF17, FGF22, FHIP2B, FHOD1, FKBP15, FKRP, FLII, FLYWCH1, FN3KRP, FNBP4, FOXM1, FOXO3B, FOXRED1, FPGS, FRK, FRMPD3, FSD2, FSIP2, FTO, FTSJ1, FUBP3, FUS, FUT1, FUT2, FZR1, GAA, GAK, GALNS, GALNT12, GALT, GARNL3, GATAD2B, GATD1, GCNT3, GCSAML, GDPD5, GEMIN2, GFUS, GGA1, GGCX, GGT1, GHDC, GINS1, GINS3, GINS4, GIPC1, GK3, GLB1L, GLI4, GLMP, GNA11, GNL3L, GOLGA1, GOLGA8K, GOLGA8N, GOLGA8R, GON4L, GOSR1, GP1BA, GPANK1, GPATCH8, GPC2, GPR157, GPR173, GPR75-ASB3, GPS1, GPSM1, GPT, GREP1, GRK4, GRK6, GRM6, GSTK1, GSTO2, GSTZ1, GTF2H4, GTF2IRD1, GTF3C2, GTF3C5, GTPBP2, GTPBP3, GTPBP6, GTSE1, GUSB, H2AC21, H2BC15, H2BC26, H2BC4, H2BC8, HACD4, HARS2, HAUS5, HAUS7, HCAR1, HDAC10, HDAC6, HEATR4, HECTD3, HEMGN, HEMK1, HERC2, HEXA, HEXD, HEXIM2, HGH1, HGS, HGSNAT, HIC2, HINFP, HJURP, HM13, HMGCL, HMGXB3, HNRNPL, HOOK2, HPS4, HS1BP3, HSD17B13, HSD17B2, HSF4, HTN1, HTN3, HTRA4, HUS1, HYDIN, HYI, IAH1, IBA57, IDUA, IER2, IFFO1, IFFO2, IFT122, IFT172, IFT20, IFT27, IFT81, IGSF8, IL12RB1, IL3RA, INAFM1, INAVA, ING5, INO80, INO80B, INO80C, INO80E, INPP5E, INTS1, INTS11, INTS3, INTU, IQCF3, IQCM, IRAK1BP1, IRF3, ISG20L2, ITFG2, ITGA11, ITGAE, ITPRID1, IYD, JADE2, JAK2, JAKMIP3, JARID2, JMJD7-PLA2G4B, JRK, JUND, KANTR, KARS1, KAT2A, KAT7, KATNIP, KCNJ14, KCNJ15, KCNJ5, KCNK6, KCNMB1, KDM2B, KDM4A, KDM4B, KDM5C, KDM6B, KHDC4, KHSRP, KIAA0319L, KIAA1328, KIAA1614, KIF14, KIF22, KIF23, KIFC3, KLC4, KLHDC4, KLHL17, KLHL33, KLK2, KLRD1, KMT2A, KMT2B, KMT5C, KPNA5, KRABD3, KRT26, KSR1, KXD1, KY, KYAT1, KYNU, L1TD1, L3MBTL1, LAMTOR4, LAS1L, LAT, LCLAT1, LCN15, LECT2, LEMD2, LENG8, LHFPL5, LIMD1, LIPH, LMBR1L, LMF1, LMNB2, LOC124903372, LOC124904942, LPCAT3, LRCH4, LRP2BP, LRRC14, LRRC41, LRRC74B, LRRC75B, LRSAM1, LRTM1, LRWD1, LTBP3, LTO1, LUC7L, LURAP1, LY6G5B, LYG1, LYPLA2, LZTR1, MAB21L3, MACC1, MACF1, MACROD1, MAEA, MAGOHB, MAMSTR, MAN1B1, MAN2C1, MAP2K5, MAP3K12, MAPK12, MAPK7, MAPK8IP1, MAPKBP1, MARK2, MARK3, MARVELD3, MATCAP1, MAU2, MAZ, MBD1, MBD5, MC1R, MC2R, MCF2L, MCM3AP, MCM8, MCOLN2, MCRS1, MED14, MED15, MED16, MED18, MED25, MED26, MED29, METTL21A, METTL22, METTL3, METTL6, MFSD12, MGAT4B, MGMT, MGRN1, MICAL1, MICAL3, MIDEAS, MIEF2, MIER2, MIF, MIGA2, MINAR2, MIPOL1, MKS1, MLH3, MLLT6, MLST8, MLXIP, MLYCD, MMP24OS, MMS19, MOB2, MORC2, MORC4, MORN1, MPPE1, MPV17L2, MRI1, MRNIP, MROH7, MROH8, MRPL2, MRPL37, MRPL38, MRPL4, MRPL40, MSH5, MSRB2, MSS51, MST1, MSTO1, MTA1, MTFMT, MTG2, MTMR4, MTO1, MTR, MTRFR, MUS81, MUTYH, MVD, MVK, MYBBP1A, MYBPH, MYCBPAP, MYH14, MYH15, MYL5, MYLK3, MYO19, MYO5C, MYO7A, MYT1, MZF1, N4BP2L1, NAA10, NAA40, NAA60, NAGK, NANOG, NARF, NAV2, NAXE, NBPF11, NBPF12, NBPF15, NBPF9, NCAPD3, NCKAP5L, NCLN, NDST2, NDUFA10, NDUFA11, NDUFAF3, NDUFB7, NDUFS7, NEDD4, NEIL1, NELFE, NFATC2IP, NFE2L1, NFIC, NFIX, NFX1, NIBAN3, NINL, NKIRAS2, NKTR, NLRC3, NLRP3, NME7, NMRAL1, NOC4L, NOL6, NOPCHAP1, NOS1, NOXA1, NPAP1, NPEPL1, NPIPA1, NPIPA2, NPIPA9, NPIPB11, NPIPB3, NPIPB4, NPIPB5, NPLOC4, NPR2, NPRL2, NR6A1, NRBP2, NRDE2, NSUN4, NT5C, NUBP1, NUBP2, NUBPL, NUDT1, NUDT18, NUDT22, NUGGC, NUP214, NUP62, NUP85, NUP88, NUP98, NVL, NXF1, NXNL2, ODAD2, ODF2, ODF2L, OGFOD2, OGFOD3, OGFR, OGG1, ONECUT3, OPHN1, ORC6, ORMDL3, OSBPL2, OSBPL5, OSBPL7, OSER1, OSGEP, OVGP1, OXA1L, P2RX4, P2RY11, P3H1, P4HTM, PAAF1, PABIR2, PABIR3, PAGR1, PAK4, PANK4, PARP6, PARPBP, PATE2, PATE4, PAXX, PBLD, PCDHA4, PCDHB1, PCDHB7, PCDHGC4, PCGF3, PCLAF, PCSK7, PCYT2, PDCD11, PDCD6, PDE6A, PDLIM7, PDRG1, PEMT, PER3, PEX16, PFAS, PFKL, PHAF1, PHB2, PHF1, PHF2, PHF8, PHYKPL, PIAS4, PIDD1, PIF1, PIGG, PIGL, PIGP, PIGQ, PIH1D1, PILRB, PINLYP, PIP4P1, PKD1L1, PLA2G15, PLA2G4B, PLA2G4C, PLA2G4D, PLB1, PLCH2, PLEKHH3, PLEKHM1, PLG, PLK1, PLXNA3, PMFBP1, PMM2, PMPCA, PMS2, PNKP, PNPLA7, POFUT2, POGZ, POLE, POLG, POLL, POLM, POLN, POLR1A, POLR2J2, POLR3C, POLR3E, POLRMT, POMGNT1, POMT1, POR, POTEC, POTEI, POU2AF1, POU5F1, POU5F2, PPIAL4G, PPIH, PPIL2, PPM1N, PPOX, PPP2R3B, PPP6R2, PRDM15, PRDM7, PRELID3A, PRICKLE3, PRKAB1, PRKCSH, PRMT1, PRMT7, PROM2, PROSER3, PRPF40B, PRR3, PRRC2A, PRSS27, PRSS53, PSG1, PSMD3, PSMD9, PSMG4, PSTK, PSTPIP1, PTCD1, PTDSS2, PTGIR, PTK7, PTPN18, PTPN23, PTPRS, PTRH1, PTRHD1, PTS, PUF60, PUM3, PUS1, PWWP3A, PXDN, QPCTL, QSOX2, QTGAL, QTRT1, R3HCC1, R3HDM2, RAB4B, RABEP2, RABGEF1, RABL2A, RABL2B, RAD51D, RAD52, RAD54L2, RAD9A, RAD9B, RADX, RAET1E, RANBP10, RANBP3, RANGRF, RAPGEF6, RASA3, RASEF, RAVER1, RBCK1, RBFA, RBM14-RBM4, RBM17, RBM19, RBM3, RBM4, RBM42, RBM4B, RBM5, RBMX, RBP1, REC8, RECQL4, RFX1, RGL4, RGS11, RGS12, RGS13, RHBDD3, RHOT2, RHPN1, RING1, RIOX1, RNF126, RNF130, RNF166, RNF212, RNF216, RNF25, ROBO3, RPAIN, RPAP1, RPAP2, RPIA, RPS6KA4, RPS6KA5, RPS6KB2, RPS6KL1, RPTOR, RPUSD3, RRAGB, RRP7A, RRP8, RSAD1, RSPRY1, RUBCN, RUFY1, RUFY2, RUSF1, RUVBL1, RYR1, S1PR2, SACK1F, SAMD1, SAMM50, SARM1, SARS2, SAXO4, SBF1, SCAND1, SCART1, SCLY, SCNN1D, SCPEP1, SCUBE2, SCUBE3, SDF4, SDHAF1, SEC13, SEC16A, SEC23IP, SEC31B, SECISBP2, SELENOO, SEPTIN1, SERHL2, SERPINA10, SETD4, SETD5, SF1, SF3A2, SFI1, SFXN2, SGF29, SGSH, SGTA, SH2B1, SH2D3A, SH3GLB2, SHC2, SHCBP1, SHF, SHISAL2A, SIGLEC15, SIGMAR1, SIL1, SIVA1, SKIC2, SLC12A9, SLC14A2, SLC15A1, SLC16A10, SLC24A1, SLC25A21, SLC25A28, SLC25A34, SLC25A45, SLC26A1, SLC27A1, SLC27A5, SLC28A2, SLC29A2, SLC30A2, SLC35E3, SLC37A2, SLC38A10, SLC38A7, SLC39A13, SLC3A1, SLC4A1, SLC4A5, SLC60A2, SLC68A1, SLC7A6, SLC9A4, SLFN12L, SLX4, SMG9, SMIM33, SMIM36, SMIM40, SMPD4, SNAPC4, SND1, SNED1, SNRNP70, SNRPD3, SOX12, SP140, SPACA6, SPATA17, SPDYE16, SPDYE3, SPG7, SPIB, SPICE1, SPIN2A, SPMIP5, SPOUT1, SPP2, SPPL2B, SPRYD4, SPTLC3, SRA1, SRD5A1, SRD5A3, SRGAP2, SRPX2, SRRM2, STAG3, STAP2, STARD3, STARD9, STK11IP, STOML2, STPG1, STRADA, STRIP1, STX10, STX3, STX5, STXBP2, SUGP1, SULT1B1, SYCP1, SYCP2L, SYMPK, SYNPO2L, SZT2, TAB1, TAC4, TACC3, TAF1, TAF10, TAF1C, TAF4, TAF6L, TANGO6, TAOK2, TARS2, TBC1D10B, TBC1D10C, TBC1D17, TBC1D8B, TBC1D9B, TBCCD1, TBCD, TBL3, TBP, TCF7, TCTN1, TCTN2, TELO2, TESK1, TESMIN, TEX14, TEX35, TEX9, TFAP2E, TFAP4, TFIP11, TFPI, THAP3, THBS3, THOC1, THOP1, TIGD1, TIMM10, TIMM44, TIMM50, TIRAP, TKFC, TLE2, TM9SF4, TMC4, TMED3, TMEM145, TMEM175, TMEM18, TMEM182, TMEM201, TMEM208, TMEM212, TMEM213, TMEM234, TMEM259, TMEM44, TMEM45A, TMEM63B, TMEM79, TMEM91, TMPRSS13, TMSB15B, TMUB1, TNFAIP2, TNFRSF9, TNRC6A, TNRC6C, TOGARAM2, TOM1L2, TOP1MT, TOP3A, TOP3B, TPCN2, TPD52L2, TPH2, TPRKB, TRABD, TRAPPC12, TRAPPC3L, TRAPPC4, TRAPPC9, TRIM16, TRIM26, TRIM28, TRIM3, TRIM35, TRIM41, TRIM45, TRIM66, TRIM7, TRIM72, TRIM73, TRIM74, TRIT1, TRMO, TRMT1, TRMT11, TRMT2A, TRMT44, TRMU, TRNAU1AP, TRPM4, TRPM8, TRPV1, TRRAP, TRUB2, TSC2, TSEN2, TSEN54, TSLIG1, TSLIG3C, TSNARE1, TSPAN19, TTC16, TTC21A, TTC31, TTF2, TTLL3, TUBGCP6, TVP23C, TXN2, TYRO3, TYSND1, TYW1, U2AF1L4, U2SURP, UBALD1, UBAP1L, UBE2G2, UBE2I, UBE2J2, UBR4, UCK1, UCKL1, UCP3, UGT1A1, UGT1A7, UNC45A, UNKL, UQCC1, UQCRHL, UQCRQ, USF1, USF2, USP17L7, USP21, USP28, USP36, USP49, UTP6, UTS2B, UVSSA, VARS2, VGLL3, VPS28, VPS37B, VPS51, VPS52, VRK3, VWCE, WASHC1, WBP2NL, WDPCP, WDR19, WDR55, WDR59, WDR83OS, WDR90, WDR97, WFDC12, WHR1, WNT4, WNT9A, WRAP73, WTIP, WWC2, WWP2, XAB2, XRCC2, XYLT2, YJU2B, ZBTB16, ZBTB25, ZBTB4, ZBTB40, ZBTB48, ZC3H11D, ZC3H12D, ZC3H3, ZC4H2, ZCCHC8, ZDHHC1, ZDHHC11, ZDHHC14, ZDHHC15, ZDHHC16, ZDHHC8, ZFAND2B, ZFHX2, ZFP41, ZFP64, ZKSCAN1, ZKSCAN3, ZMAT1, ZNF101, ZNF112, ZNF133, ZNF142, ZNF169, ZNF18, ZNF19, ZNF211, ZNF213, ZNF223, ZNF235, ZNF236, ZNF251, ZNF26, ZNF263, ZNF267, ZNF274, ZNF276, ZNF282, ZNF316, ZNF318, ZNF324, ZNF324B, ZNF329, ZNF333, ZNF335, ZNF337, ZNF345, ZNF382, ZNF384, ZNF394, ZNF414, ZNF417, ZNF419, ZNF425, ZNF440, ZNF445, ZNF446, ZNF485, ZNF487, ZNF500, ZNF506, ZNF517, ZNF530, ZNF552, ZNF554, ZNF556, ZNF557, ZNF57, ZNF571, ZNF579, ZNF584, ZNF585B, ZNF587B, ZNF589, ZNF596, ZNF598, ZNF624, ZNF646, ZNF649, ZNF66, ZNF662, ZNF668, ZNF671, ZNF692, ZNF696, ZNF7, ZNF721, ZNF74, ZNF75A, ZNF76, ZNF761, ZNF765-ZNF761, ZNF77, ZNF773, ZNF783, ZNF785, ZNF789, ZNF793, ZNF8, ZNF814, ZNF829, ZNF839, ZNF841, ZNF85, ZNF850, ZNF853, ZNF862, ZNF875, ZNF883, ZNF891, ZNF90, ZNG1A, ZNHIT1, ZNHIT3, ZRANB3, ZSCAN1, ZSCAN18, ZSCAN22, ZSCAN23, ZSCAN30, ZSWIM8, ZYX, ZZEF1
